Paper: PMC11814291
Source: Rummagene, which extracts columns of genes from supplementary tables. Genes are given as human symbols even where the study used another organism, and not in the table's order.

Column: 41698_2025_830_MOESM1_ESM.pdf-1-Unnamed_0
Genes (40): ATAD2, AURKB, BIRC5, BUB1, CCNB1, CCNB2, CCNE2, CDC6, CDC7, CDK1, CENPF, CENPU, CLSPN, DHFR, DSN1, DTL, FANCD2, FANCI, FEN1, HMGB2, KIF15, KIF20A, KIF4A, KNTC1, MAD2L1, NCAPD2, NCAPG2, NUSAP1, PBK, PCLAF, POLQ, RACGAP1, RFC3, RRM2, SPAG5, TIMELESS, TOP2A, TPX2, UBE2T, XRCC2

Column: 41698_2025_830_MOESM1_ESM.pdf-1-Unnamed_2
Genes (50): ADM, AKAP12, ANGPTL4, ANXA2, ASNS, ATF3, BNIP3, BNIP3L, CA9, CDKN1A, DDIT3, DNAJB9, EGLN3, ENO2, EPAS1, ERO1A, FTL, GBE1, GDF15, GOLT1B, HERPUD1, HILPDA, HSPA5, HSPA9, IGFBP3, INSIG2, LDHA, LGALS3, MT1X, NAMPT, NDRG1, NRN1, P4HA1, PFKP, PGK1, PLOD2, PPP1R15A, RPL21, SERTAD1, SLC2A1, SLC2A3, SLC39A14, SLC6A6, SQSTM1, TRAM1, TRIB3, UFM1, VIM, WARS1, XPOT

Column: 41698_2025_830_MOESM1_ESM.pdf-1-Unnamed_3
Genes (50): A2M, ACTN1, ANXA1, ANXA2, APOE, C1R, C1S, C3, CD44, CHI3L1, CLIC1, CLIC4, CTSB, EFEMP1, EMP1, EMP3, FN1, GFPT2, GJA1, GSN, IFITM3, IGFBP7, LGALS1, LGALS3, MGP, MGST1, MT1E, MT1X, MT2A, NAMPT, NNMT, NPC2, PLP2, PRDX6, RCAN1, S100A10, S100A11, S100A16, SERPINA3, SERPINE1, SERPING1, SOD2, SPP1, TAGLN2, TCIM, TIMP1, TNFRSF1A, TUBA1C, VIM, WWTR1

Column: 41698_2025_830_MOESM1_ESM.pdf-1-Unnamed_4
Genes (39): AGT, ANXA5, AQP4, ATP1A2, ATP1B2, BCAN, CLU, CST3, DBI, EDNRB, F3, FABP7, GATM, GFAP, GPM6B, HEPN1, HEY1, HOPX, MLC1, MT3, NDRG2, PCDHGC3, PLPP3, PLTP, PMP2, PMP22, PON2, PRCP, PTPRZ1, RAB31, RAMP1, S100A16, S100B, SLC1A3, SPARC, SPARCL1, TMT1B, TSPAN7, TTYH1

Column: 41698_2025_830_MOESM1_ESM.pdf-1-Unnamed_5
Genes (45): ATP1B1, BLCAP, CD200, CD24, CEP170, CRABP1, DBN1, DCX, DDAH2, DLX5, DPYSL3, DPYSL5, DYNC1I1, ELAVL4, ENO2, FNBP1L, GNG3, IGFBPL1, JPT1, KIF5A, KIF5C, LBH, MAP1B, MLLT11, NDRG4, NFIB, NFIX, NREP, NSG1, NSG2, PAK3, PKIA, RBFOX2, RND3, SNAP25, SOX11, SOX4, STMN1, STMN2, STMN4, TAGLN3, TCF4, TUBB2A, TUBB3, UCHL1

Column: 41698_2025_830_MOESM1_ESM.pdf-1-Unnamed_6
Genes (29): ASF1B, AURKB, CCNE2, CDC45, CDCA5, CENPK, CENPM, CENPU, CKS1B, DUT, FEN1, GINS2, GMNN, H4C3, MCM2, MCM3, MCM4, MCM7, MELK, PCLAF, PCNA, PKMYT1, RAD51AP1, RNASEH2A, RRM1, RRM2, TK1, TMEM106C, ZWINT

Column: 41698_2025_830_MOESM1_ESM.pdf-1-Unnamed_7
Genes (45): ANP32E, ARHGAP11A, ARL6IP1, AURKA, BUB1, BUB1B, CCNA2, CCNB1, CCNB2, CDC20, CDC25B, CDCA3, CDCA8, CENPF, CKAP2, CKAP2L, ECT2, FOXM1, GPSM2, H2AZ1, HMGB3, KIF11, KIF20A, KIF2C, KIF4A, KIFC1, KNSTRN, KPNA2, MXD3, MZT1, NCAPD2, OIP5, PLK1, PSRC1, RACGAP1, RANGAP1, REEP4, SMC4, SPAG5, TACC3, TMPO, TROAP, TTK, TUBA1C, TUBB4B

Column: 41698_2025_830_MOESM1_ESM.pdf-1-Unnamed_8
Genes (60): ACSS3, ANXA2, AP2M1, B2M, BST2, C1QB, CD151, CD63, CHGA, CLPTM1L, COX7A1, CXCL10, DAG1, DNAJC6, EGFR, EIF1, FBXL16, GAP43, GBP1, GLDC, GNG5, H3-3B, HAMP, HINT1, HLA-B, HLA-C, HLA-E, HOPX, HTRA1, ID3, IFI27, IFITM3, IL1RAP, ISG15, ITGAV, KCNIP1, LANCL2, LOXL2, LPL, MDK, METRN, OXTR, PGAM1, PLAAT4, PSPH, PTN, PTPRZ1, S100A10, S100A16, S100A8, SELENON, SERPING1, SPP1, SPRED1, SRGN, TAP1, TFRC, TUBB2B, TUBB6, TXNIP

Column: 41698_2025_830_MOESM1_ESM.pdf-1-Unnamed_9
Genes (76): ADAMTS9, ADM, AK5, AKAP12, ANK2, ARL4C, ARRDC3, ATP5MK, ATP6V1E1, BEX3, BNIP3, CA12, CALR, CCL2, CD9, CEBPD, CHPF, COXFA4, DDIT4, ECE1, ENO2, EPAS1, FAIM2, FAM162A, FAM20C, GADD45B, GAPDH, HILPDA, HMOX1, HSP90B1, HSPA1B, HSPA8, HSPB1, HSPH1, IGFBP2, IGFBP5, LDHA, LGALS3, LGALS3BP, LOX, LY6E, MDH1, MLLT11, MT1X, MT3, MXRA7, NDRG1, NUPR1, OAZ1, OLFM1, P4HA1, PFKP, PGK1, PHYHIP, PKM, PLOD2, PPDPF, PRDX2, PXYLP1, PYGL, RAB13, RAMP1, SH3BGRL3, SLC2A1, SLC2A3, SLC3A2, SLC6A6, SMIM3, STMN1, SULF2, TPI1, TRIM9, TUBB4A, VEGFA, VIM, ZNF395

Column: 41698_2025_830_MOESM1_ESM.pdf-1-Unnamed_10
Genes (136): ACAN, ADIRF, AMOTL2, APOC1, ARC, BCAS1, BIRC5, C2orf80, CA10, CAPN3, CCNB2, CD24, CDK1, CENPA, CENPM, CENPU, CENPW, CFAP95, CHADL, CKS2, CLDN11, CNP, COL20A1, COL9A1, COX6C, CRYAB, CTXND1, DAAM2, DBI, DCX, EGR1, ENPP2, ENPP6, FANCI, FERMT1, FNDC1, FOXM1, FXYD7, GRB14, H2AZ1, HES4, HES6, HMGN2, HOPX, HSPA1B, HSPB8, ID3, IFT25, IL1B, ITM2C, ITPR2, KDM3B, KIF2C, LMTK1, LUZP2, MAG, MASP1, MBP, MDFI, MMAB, MOG, MSTN, MYRF, NANOS1, NKAIN4, NLGN3, NMB, NUDT1, NUF2, NUP42, OLIG1, PACC1, PDGFRA, PFKFB2, PGA5, PLLP, PLP1, PLXDC1, PRICKLE1, PTCH1, PTGDS, RAB33A, RGS2, RHBDL3, RND2, RPL13, RPL13A, RPL18A, RPL21, RPL30, RPL31, RPL34, RPL35A, RPL37, RPL37A, RPL4, RPL5, RPL9, RPS11, RPS12, RPS15A, RPS19, RPS21, RPS23, RPS24, RPS27, RPS27A, RPS3A, RPS8, S100A1, SFRP2, SHD, SIRT2, SNORC, SOX8, SPAG5, TCF12, TCIM, TDO2, TF, TMEM106C, TMSB15A, TOP2A, TRIL, TROAP, TUBB2B, TUBB4A, TYMS, UBE2C, UBE2S, UBE2T, UGT8, ZDHHC9, ZNF428, ZNF488, ZWINT

Column: 41698_2025_830_MOESM1_ESM.pdf-1-Unnamed_11
Genes (152): A2M, ADM, AGT, AKAP12, ANGPTL4, ANXA2, APOC1, APOD, ARL4C, ATP5ME, BHLHE41, BNIP3, BNIP3L, CA12, CA9, CAV1, CCL2, CCND1, CCNI, CD44, CD63, CEBPD, CHI3L1, CHI3L2, CITED1, CLEC2B, CLIC4, COXFA4L2, COXFA4L3, CTHRC1, CTSB, CXCL8, DBI, DDIT3, DDIT4, DTNA, EGLN3, ELOB, EMP3, ENO1, ENO2, ERO1A, ERRFI1, FAM107A, FAM162A, FCRLA, GAP43, GAPDH, GLUL, GPNMB, HILPDA, HK2, HMOX1, HSP90AA1, ICAM1, ID2, IFITM2, IFITM3, IGFBP2, IGFBP3, IGFBP5, IL32, IRX1, ISG15, ISLR, ITM2B, KRTCAP2, LDHA, LGALS1, LGALS3, MAF, MARCKS, MARCKSL1, MIF, MORF4L1, MRPL41, MT-CO2, MT1G, MT1H, MT1X, MT2A, MT3, NAMPT, NAP1L1, NDRG1, NICOL1, NPPA, NRCAM, NUPR1, OLFM1, OST4, PABPC1, PDPN, PFDN5, PFN1, PLAAT4, PLIN2, PPIB, PPP1R15A, PSME2, PTGDS, PTN, PTX3, RBP1, RDH10, RPL17, RPL23, RPL23A, RPL27A, RPL30, RPL31, RPL36, RPL39, RPLP1, RPLP2, RPS20, RPS27, RPS28, RPS29, RTN4, S100A10, S100A11, S100A16, S100A6, SEC61G, SERF2, SERPINA3, SERPINE2, SET, SH3BGRL3, SLC2A1, SLC2A3, SOCS3, SOD2, SPOCD1, SPP1, TENM2, TIMP1, TMEM158, TMSB10, TNFRSF12A, TPI1, TUBB3, UBA52, UBC, UQCRQ, VAMP5, VEGFA, VGF, VIM, WARS1, ZNF395

Column: 41698_2025_830_MOESM1_ESM.pdf-1-Unnamed_12
Genes (50): AURKB, BIRC5, CCNA2, CCNB2, CDC20, CDCA5, CDK1, CENPF, CENPM, CENPU, CKS1B, CKS2, DTL, DUT, FANCI, FEN1, GMNN, H2AZ1, H4C3, HMGB2, HMGN2, KIF11, KIF22, KPNA2, MAD2L1, MCM2, MCM7, NUF2, NUSAP1, PBK, PCLAF, PCNA, PIMREG, PKMYT1, PRC1, PTTG1, RACGAP1, RNASEH2A, RRM1, RRM2, TK1, TMPO, TMSB15A, TOP2A, TPX2, TUBA1B, TYMS, UBE2C, UBE2T, ZWINT

Column: 41698_2025_830_MOESM1_ESM.pdf-1-Unnamed_13
Genes (18): ARC, ASCL1, BTG2, CCND1, CD24, EGR1, EGR2, ETV1, FOS, HES6, IER2, KLRC2, MEST, MFNG, NNAT, PCP4, PDGFRA, SEZ6L

Column: 41698_2025_830_MOESM1_ESM.pdf-1-Unnamed_16
Genes (47): ACAN, APLP1, ARHGAP5, BCAS1, BMPER, CDK18, CLDN11, CNP, DBNDD2, ELOVL1, EPB41L2, EVI2A, FAM13C, FDFT1, FGF12, FRMD4B, FYN, GNAI1, GPR17, GSN, IGSF11, LGALS3BP, MAG, MAP4K5, MBP, MOG, MPZL1, MYRF, NFASC, PLP1, PLPPR1, PTGDS, RASGEF1B, RGR, SEMA4D, SEMA5B, SGK1, SIRT2, TF, TMEM63A, TMTC4, TNFRSF21, TNS2, TUBB4A, UGT8, WASF1, ZNF488

Column: 41698_2025_830_MOESM1_ESM.pdf-1-Unnamed_17
Genes (45): ABHD2, ACSF2, APOD, CA10, CD82, CD9, CHAD, CHIC2, COL9A1, CST3, DUSP6, EPN2, ETV5, FABP7, GPR17, GPRC5B, GRB14, HSPA1A, HSPA1B, IFI6, ITM2A, KLRC2, LHFPL3, MGLL, MPZL1, MT3, NEU4, NKAIN4, NSG2, OLIG1, OMG, PDE4B, PDGFRA, PLEKHB1, PLLP, PLPP3, PLPPR1, RAMP1, RNF144A, S100B, SAT1, TM4SF1, TRIB2, TRIO, TSPAN7

Column: 41698_2025_830_MOESM1_ESM.pdf-1-Unnamed_18
Genes (50): AURKB, BIRC5, BUB1, BUB1B, CCNA2, CCNB1, CCNB2, CDC20, CDK1, CDKN3, CENPF, CENPU, CKS1B, CKS2, ECT2, FANCI, GMNN, H2AZ1, HMGB2, KIF22, KIF23, KNSTRN, KPNA2, MAD2L1, MELK, MKI67, NCAPG, NDC80, NUF2, NUSAP1, PBK, PCLAF, PCNA, PIMREG, PRC1, PTTG1, RACGAP1, RRM2, SGO1, SMC4, SPAG5, TACC3, TOP2A, TPX2, TROAP, TUBA1B, TYMS, UBE2C, UBE2T, ZWINT

Column: 41698_2025_830_MOESM1_ESM.pdf-1-Unnamed_19
Genes (50): CCNE2, CDC45, CDCA5, CDCA7, CDK1, CENPH, CENPK, CENPM, CENPU, CHEK1, DHFR, DSN1, DTL, DUT, ESCO2, EXO1, FANCD2, FANCI, FEN1, GGH, GMNN, H2AZ1, H4C3, HELLS, HMGB2, KNTC1, LIG1, MAD2L1, MCM2, MCM3, MCM4, MCM5, MCM7, NUSAP1, PBK, PCLAF, PCNA, PKMYT1, RAD51, RAD51AP1, RNASEH2A, RRM1, RRM2, SMC4, TK1, TMSB15A, TOP2A, TYMS, UBE2T, ZWINT

Column: 41698_2025_830_MOESM1_ESM.pdf-1-Unnamed_20
Genes (48): ADGRL3, ALCAM, CA10, CADM2, CHST11, CNTN1, CSMD1, CSMD3, CTNNA2, DCC, DLGAP1, DNM3, DPP6, DSCAM, EPN2, ETV1, FGF12, FGF14, GALNT13, GLCCI1, GRIA2, GRIA4, GRID2, KCND2, LHFPL3, LRRC4C, LSAMP, MAML2, MAP2, MEGF11, MMP16, NCAM1, NOVA1, NRXN1, NXPH1, OPCML, PCDH15, PTPRZ1, SEMA5A, SEZ6L, SH3D19, SMOC1, SNTG1, SOX5, SOX6, TNR, UNC80, XYLT1

Column: 41698_2025_830_MOESM1_ESM.pdf-1-Unnamed_21
Genes (49): ARHGAP11A, ARL6IP1, ASPM, AURKA, BIRC5, BUB1, BUB1B, CCNA2, CCNB1, CCNB2, CDC20, CDCA8, CDK1, CENPE, CENPF, CEP55, CKAP2, CKAP2L, CKS2, DEPDC1, ECT2, GTSE1, H2AZ1, HMGB2, JPT1, KIF14, KIF23, KIF2C, KIF4A, KIFC1, KNL1, KNSTRN, KPNA2, LMNB1, MKI67, NCAPG, NDC80, NEK2, NUCKS1, NUF2, NUSAP1, PIMREG, PRC1, SACK1D, SMC4, TACC3, TOP2A, TPX2, TTK

Column: 41698_2025_830_MOESM1_ESM.pdf-1-Unnamed_22
Genes (49): ABCA1, ADM, AKAP12, BNIP3, BNIP3L, CA12, CA9, CAMK2D, CD44, CEBPD, CLIC4, DGKD, ELL2, EMP1, FAM162A, FRMD5, GAP43, GBE1, GLIS3, GRK5, HILPDA, IGFBP5, INSIG2, IRS2, ITGA3, ITGB1, LPP, LYST, NAMPT, NDRG1, NRCAM, PGK1, PLOD2, PRKCB, S100A6, SAMD4A, SCG2, SERPINE1, SLC2A1, SLC2A3, SOD2, SPOCD1, SVIL, TNC, TRIO, VCL, VEGFA, VIM, VMP1

Column: 41698_2025_830_MOESM1_ESM.pdf-1-Unnamed_23
Genes (43): ANKRD36, ANKRD36C, ARHGAP11B, ASXL3, AUTS2, BEST3, BICD1, CDK6, CEMIP2, CHD7, CHD9, CLASP2, CREB5, CSMD1, CTNNA2, DCX, DPP6, DSCAM, DST, GAD1, GLCCI1, GRIA2, GRID2, HIP1, KIRREL3, KLHDC8A, MAGI1, MAML2, MAP2, MOXD1, MSRA, MTSS1, NOVA1, NRXN3, PAK3, PCSK2, PSD3, PTPRS, RIPOR2, SEZ6L, SLC24A3, SNTG1, TCF4

Column: 41698_2025_830_MOESM1_ESM.pdf-2-DDX10
Genes (160): ACACA, ALDOA, ANKRD52, ARHGAP11A, ARIH1, ATMIN, ATXN10, BCCIP, BTLA, CAPZB, CARS1, CDC123, CDC40, CDC42, CDC45, CDK7, CENPC, CENPL, CENPN, CKAP5, CLTC, CNOT3, COPB2, CRNKL1, CUL3, CWF19L2, CXCR2, CYB5R4, DDX46, DHDDS, DHX37, DIAPH3, DOHH, DPM1, E2F1, EAF1, EIF2S2, EIF4E, EIF5, ERCC2, ETF1, EXOSC10, EXOSC9, FAU, FUBP1, GABPB1, GAPDH, GET3, GINS1, GON4L, GRB2, GSPT1, HAUS4, HMGCR, HSD17B12, HYOU1, IARS1, ILF3, INTS4, KIF23, KRI1, LAMTOR3, LARS1, LENG8, LSM2, LTO1, MAD2L1, MAK16, MASTL, MED10, MED18, MORF4L2, MRPL28, MRPS35, MSL1, MVK, NACA, NARS1, NCAPH, NEDD9, NGDN, NOL9, NUBP1, NUF2, PAXIP1, PBRM1, PCBP2, PDCD11, PDCL3, PELP1, PGGT1B, PIK3C3, PMF1, PMPCA, POLA2, POLR2I, POP1, PPA1, PPIL2, PRRC2C, PSMB3, PSMD1, PTPN11, PWP1, PYROXD1, RAD21, RARS1, RBM14, RPA1, RPA3, RPP38, RPS21, RUVBL1, RUVBL2, SACM1L, SART3, SEC16A, SEC61G, SEC63, SMC2, SNF8, SPC25, SPTLC1, SPTLC2, SRSF7, STAG1, SUPT5H, SUV39H1, TAF1B, TARDBP, TARS1, TBL3, TECR, THOC2, THOC5, TIMM9, TIPIN, TMEM258, TRAPPC11, TRAPPC4, TRMT61A, TSPOAP1, TULP4, U2AF1, UPF1, UQCC1, UTP20, VAV3, VMP1, VPS52, WDR12, YAE1, YJU2, ZBTB1, ZC3H10, ZFP36L1, ZNF197, ZNF207, ZNF830, ZNHIT2

Column: 41698_2025_830_MOESM1_ESM.pdf-2-LEPREL4
Genes (158): ABCF1, AK2, ALG14, ANKRD55, ANXA9, ARPC1A, ARV1, ASB10, ASH1L, ATXN7L1, BPTF, BRD4, CAVIN1, CCDC9, CCNF, CCNYL1, CDK18, CDK5RAP3, CELF5, CFAP144, CFAP45, CLASP1, CLCA2, CLPB, CLSTN1, CMPK2, CMTM3, COA3, COASY, COPS6, COX7C, CPA3, CREB5, CTDSP1, CTXN1, DGKI, DHODH, DLD, DNAJA2, DRAP1, DSTYK, ECHS1, EEFSEC, EHMT2, EP300, EPC1, EXOC3, FAAP24, FAM110C, FAM174C, FANCF, FAR1, FASLG, FCGBP, FCSK, FDPS, FGFBP3, FOXG1, FOXI2, FTO, GALE, GAS2L3, GATAD2A, GATC, GLRX5, GNL1, GUCY2D, HDAC1, HIGD1B, HIGD2A, HIP1R, HOXA4, HSPA6, HYI, IER2, JAK1, JAM3, JUN, KBTBD2, KMT2A, KMT2C, LMNB2, MAEA, MAP3K1, MBTD1, MEAF6, MIS18A, MNX1, MRPL14, MSX2, MTSS2, MUC17, MYBBP1A, MYC, MYO9B, NASP, NECAP2, NFASC, NUDT1, NUS1, OGFR, OVCA2, OXCT2, PAQR4, PDSS2, PERP, PFDN1, PGD, PIEZO1, PLK4, PMP22, POLR1G, POLR3K, PPCDC, PPOX, PTPRN2, RABGEF1, RAD54L, RAVER1, RGMB, RLF, RPL22L1, RRM2, RTP1, RUBCN, SCYL3, SDHD, SEPHS1, SH3GL1, SHD, SIX5, SLC50A1, SP2, SPHK1, TCAF1, TERF2, TEX44, TKT, TMC8, TOR1B, TP53I13, TRIP12, TRIT1, TRUB2, UBALD2, UBE2S, UFL1, UGCG, UMPS, UQCRQ, URGCP, USP21, VPS72, YRDC, ZBTB18, ZMYND11, ZNF593, ZZZ3

Column: 41698_2025_830_MOESM1_ESM.pdf-3-ASCL1
Genes (154): ABAT, ABCF2, ACTG1, ACTN2, AGT, ALDOC, APOD, APOE, AQP1, AQP4, ASTN1, ATP1A2, ATP1B2, ATP6V0E2, BBOX1, BCAN, BEX1, C17orf58, CA8, CCDC14, CCDC3, CENPV, CHRDL1, CITED1, CLU, CNTN1, COL9A3, COLGALT2, COX7B, CSPG5, CST3, DLL3, DUSP12, EDNRB, EEF1A1, EHD3, EIF4A1, FABP7, FADS2, FAM107A, FANCL, FIBIN, FXYD6, GABARAPL2, GABBR2, GPR17, H3-3B, HAMP, HBA2, HBB, HES5, HIF3A, ID4, IRX1, ITGA7, KCNE5, KCNF1, KIFBP, KLHDC8A, LDHB, LRATD1, LZTR1, MAP2, METRN, METTL17, MFSD2A, MT-CO1, MT-CO2, MT-CO3, MT-ND4, MT3, NCAN, NDRG2, NDUFA1, NFKBIL1, NMU, NTRK2, OLIG2, OST4, OXCT1, PCGF3, PCMTD2, PCP4, PGRMC1, PHLDB1, PHYHIPL, PODXL2, PSAT1, PTN, PTPRZ1, PURG, PXMP2, RAB24, RGCC, RGMA, RPL10, RPL11, RPL12, RPL23A, RPL27, RPL27A, RPL32, RPL35, RPL36, RPL36A, RPL38, RPL39, RPL41, RPLP0, RPLP1, RPLP2, RPS10, RPS17, RPS18, RPS20, RPS28, RPS29, RPS4X, RPS5, RPS6, RPS9, RPSA, RSAD1, S100B, SCRG1, SDC3, SLC6A1, SLC6A9, SMPD4, SNAP91, SNX1, SNX22, SOX10, SOX6, SPARC, SPON1, SRC, TADA1, TENT4A, THBS2, TIMP4, TMEM178A, TNR, TRAF4, TRO, TSC22D4, TTYH1, TUBA1A, TUBGCP6, VSIG10L, WSCD1, ZNF135, ZNF211, ZNF692

Column: 41698_2025_830_MOESM1_ESM.pdf-3-MYO1B
Genes (133): ADGRB1, AEBP1, AHNAK2, APOLD1, ARC, ARL4C, B4GALNT1, BCL3, BDKRB2, BIK, BMP8B, BPIFB4, BTG2, BZW2, C1QTNF6, CARS1, CD9, CEBPD, CHRD, CLIC5, CRLF1, CTSL, CXCL3, CXCL8, DACT2, DDIT3, DEPP1, DLEC1, DTX3, DUSP1, EGR1, EGR3, FBLIM1, FBRSL1, FGF19, FGFR3, FOXL1, FOXS1, GALNT9, GATA2, GCGR, GFPT2, GFRA2, HOMER3, ICAM1, IER2, IFI27, IFNGR2, IL32, IL6, ITM2A, JPT2, JUN, KCNQ2, KCNT1, KIFC2, KRT14, KRT16, KRT17, LBH, LCAT, LCN10, LCN6, LDHA, LDLR, LILRA1, LILRA2, LIMS2, LRRC17, LRRC32, LTC4S, MAL, MATN2, MBD6, MEGF6, METTL1, MMP17, MMP7, MOB2, MYC, MYLK, MYLK2, MYRF, NDRG1, NGFR, NOTCH1, NUP107, OBSCN, OS9, PADI2, PEAR1, PEMT, PKDCC, PLCH2, PLPP2, PODXL, POLRMT, RADIL, RASD1, RASL12, RASSF7, RDH10, SAMD11, SCNN1D, SCUBE3, SDF4, SEL1L3, SERPINA5, SLC12A4, SLC26A2, SLCO4A1, SLURP2, SNED1, SPSB1, SULF1, SUSD2, SYT8, TBX1, TCEA2, TCF7, TCIM, TFDP1, TFF3, TNFRSF18, TNNC1, TPM1, TPST2, TSPAN4, UBD, UFD1, UPK3BL1, VWA1, WARS1

Column: 41698_2025_830_MOESM1_ESM.pdf-3-COMMD9
Genes (158): A2M, ABLIM1, ACTG1, ADAR, ADIRF, APOC1, APOC2, APOE, APOL6, ASAH1, ATN1, ATP5F1E, ATP5ME, B2M, BCAS2, BMI1, BST2, C1QA, C1QB, C1QC, C3, CADPS, CAMK2D, CANT1, CAV2, CCL4, CD74, CLCN7, CMPK2, COL5A1, COL6A1, CORO1C, CPE, CRYAB, CSRP1, CST3, CTSD, CXCL10, CYBA, DAG1, DAPK3, DBNDD2, DENND2B, EIF2AK2, EIF5A, EIF5B, ERBIN, EXT2, FAM107A, FLNA, FTH1, FTL, GASK1B, GEMIN7, GJA1, GNAO1, GPNMB, GPX3, HERC5, HERC6, HLA-B, HLA-C, HLA-DPA1, HLA-DPB1, HLA-DRA, HLA-DRB1, HLA-E, HSP90AA1, HTRA1, ID4, IFI27, IFI35, IFI44, IFI44L, IFIT1, IFIT2, IFIT3, IRAK1, IRF9, ISCA1, ITM2C, KTN1, LAMP1, LEPROTL1, LGALS3BP, LGMN, LHFPL2, LIPA, LY6E, MAGED1, MAP4, MGST1, MRPL15, MRPS15, MT3, MTHFD2, MX1, NFIX, NICOL1, NLRP1, NMB, NPC2, NRSN2, NSMF, NUDT21, OAS1, OAS3, PABPC1, PARP9, PEA15, PFDN4, PFN1, PLOD1, PLP1, PLSCR1, POR, PPP1R14A, PQBP1, PSAP, PSMB9, PTGDS, RAMP1, RNASE1, RPL23, RSAD2, RWDD1, S100A11, S100A13, S100B, SEC62, SELENOP, SF3A3, SHFL, SLC39A7, SPARC, SPARCL1, SPP1, SRGN, STAT1, STRN4, SUN2, TAGLN, TAP1, TCEAL4, TPP1, TPT1, TREM2, TSPAN14, TUBA1A, TUBB6, TYROBP, UBB, UQCR11, USP18, VIM, WWTR1, YBX1, ZNF787

Column: 41698_2025_830_MOESM1_ESM.pdf-3-MT-CO3
Genes (150): ACTB, ALDOA, ANXA1, APOC2, APOE, AQP9, ASS1, ATP5MF, BBLN, BRI3, CAMK2N1, CDH11, CDKN2A, CEBPB, CFB, CHST2, CMYA5, CNN3, COL1A2, COL22A1, COL8A1, COXFA4, CRAT, CSKMT, CXCL12, CXCL14, DCBLD2, DIRAS3, DKK1, EGR1, EIF1, F13A1, FABP3, FABP5, FBN2, FCGBP, FLNC, FSTL3, FTH1, FTL, GAL, GFPT2, GJB2, GNG11, GNG5, GNLY, GPX3, HAMP, HSPB1, ID4, IGFBP6, IL11, ITGA3, ITGA5, JUN, JUNB, KCNIP1, KDELR2, LAMTOR4, LSM10, LSM5, LY96, MDK, MEST, MGP, MT-ATP6, MT-ATP8, MT-CO1, MT-CYB, MT-ND1, MT-ND2, MT-ND3, MT-ND4, MT-ND5, MT1E, NDUFB2, NEFL, NMB, NPB, NPTX1, NPTXR, NRN1, NRP1, NTS, OCIAD2, ODC1, P4HA1, PCYT2, PDIA4, PGAM1, PGK1, PITX1, PLS3, PODXL, POSTN, PPIA, PRDX1, PRKCB, PTPRN, PTTG1, RAMP1, RGS1, RPL12, RPL13, RPL13A, RPL18A, RPL28, RPL32, RPL34, RPL35A, RPL37A, RPS13, RPS18, RPS19, SAA1, SCD, SCG2, SDC1, SEM1, SERPINE1, SHC4, SLC16A3, SLC25A6, SLC34A2, SLC39A14, SLC5A3, SPHK1, SPON2, SQSTM1, SSR4, STEAP3, STMP1, SULF1, SVIP, TACSTD2, TAF1D, TDO2, THBS4, TMED4, TMT1B, TOMM7, TPD52L1, TPSB2, TUBA1C, UCHL1, UPP1, VOPP1, VSNL1, YWHAZ, ZYX

Column: 41698_2025_830_MOESM1_ESM.pdf-4-NUP85
Genes (141): ACIN1, ACTR1A, ADNP, AHNAK, AKAP7, ANAPC11, ANAPC13, ANGEL1, ANKS6, API5, ARHGAP29, ATP6V1E1, BRD7, C17orf75, C2orf81, CALML4, CBFB, CBLN2, CCDC27, CCS, CCT2, CCT7, CDCA4, CHP1, CLPX, COPS2, CPSF7, CSTF3, CTU1, CYP27B1, CYTH1, DNAJA4, DNAJC13, DR1, ECPAS, EEF1AKMT3, EIF4A3, EIF5A, ERCC3, ERMP1, EXOSC3, FADS2, FBXW11, FERMT2, FOLR2, GLIS2, GLIS3, GNB1L, GPN1, GSK3B, GTF2H3, HAUS8, HDLBP, HOXB3, HSPA5, IGF2BP1, IL3, IMP4, INKA2, INO80, JMJD7, KHNYN, KIAA0586, KLF5, LCN1, LCN6, LIN52, LRRD1, MAPK1IP1L, MED15, MED7, METTL16, MMP23B, MOGS, MRPL11, MSANTD3, MSL3, MYOCD, NCAPH2, NDUFB9, NOM1, NOP10, NT5DC3, NUBP2, NUP107, NUP133, NUP214, NUP93, NUTF2, OR4L1, ORC2, PAX6, PBX1, PELO, PERM1, PGS1, PHF5A, PI4KB, PIP5K1A, POLR2B, POLR3A, PPFIA1, PPP1R11, PPP4R3A, PSMA3, PSMB2, PSMD11, PSMD2, RBM42, RERE, RFC5, RHOA, RNF38, RNMT, RPRD1B, SACS, SET, SF3A3, SHLD1, SHLD3, SMARCB1, SPTAN1, SREBF2, SRF, SSRP1, STMN3, SYF2, TBC1D12, TECPR2, TFDP1, THOC3, TM2D3, TRIP13, TTF1, TUBGCP4, TYW1, UBTF, UTP6, WDR4, XRCC4, ZC3H7A

Column: 41698_2025_830_MOESM1_ESM.pdf-4-KLF14
Genes (139): ADGRB1, ADSL, ADSS2, AHR, AMBRA1, AP2M1, ARMC5, ASCL1, ASH2L, BHLHA15, BRK1, BTBD2, C12orf57, CADPS2, CCND2, CCSAP, CDC25B, CDK2AP1, CEP41, CHTF18, CNOT9, COA6, CTF1, CTPS1, DET1, DUSP4, DYRK1A, EED, EGFR, EIF4H, EZH1, FARS2, FMC1-LUC7L2, GAMT, GATAD1, GCSH, GPBP1, H2AC6, HAPSTR1, HDAC2, HSPA14, IBA57, IER5, INTS10, INTS6, IRS2, KDM2A, KHDC4, LDB1, LIAS, LIPT2, LRRC37B, LRRC57, MAPK1, MARCKS, MECR, MIDN, MLST8, MON2, MRFAP1, MRPL15, MRPL34, MRPL44, MRPS18B, MRPS18C, MRPS28, MRPS34, MSTO1, NCF1, NCSTN, NES, NFIA, NFIB, NKX2-2, NMNAT1, NPAS3, NUDT4, NUP153, NUP188, NUP50, OGA, OGDH, OLIG2, OTUD5, PARP12, PET117, PHF12, POLE3, POLE4, POU3F3, PPP1R35, PRDX1, PRDX2, PRORP, PRPF40A, PRTN3, PTP4A2, PTPN23, PTRH2, RAD9A, RBM7, RHPN2, RNF8, RPE, RUSC1, RYR1, SALL1, SDHB, SETD1B, SIGMAR1, SKI, SOD2, SOX2, SOX6, SRSF2, STARD13, SUZ12, TADA1, TAF8, TBCA, TCF4, THAP7, TIMMDC1, TMCC2, TNKS, TRIM28, TUBE1, TYMS, UBR5, UGP2, UQCRFS1, VOPP1, VPS29, WNT16, WNT9B, XPO5, YPEL5, ZC3HC1, ZEB2

Column: 41698_2025_830_MOESM1_ESM.pdf-4-PRDX1
Genes (102): ACSF2, ACTB, ANKRD10, ATP5MC2, BAMBI, C12orf57, C1QL1, CDCA5, CDK2AP1, CHAD, CKB, CLIP3, CNBP, CRIP1, CTHRC1, DDX39A, EEF1G, ELMO1, FABP5, FAM181B, FAU, FEN1, FGFR3, FKBP8, FYN, GADD45G, GAS1, GDAP1L1, GGH, GINS2, H3-3A, HAPLN1, HMGN1, HMGN3, HNRNPA2B1, HNRNPD, HNRNPDL, IER2, IGFBPL1, INSM1, JUND, KCNN1, LAPTM4B, LNX1, LPCAT1, LRRK2, LSM14A, MAD2L1, MAT2A, MCM7, MEST, MFAP4, NPM1, NPY, NUSAP1, ODC1, ORC6, PBK, PCLAF, PCSK2, PDCD6, PFN2, PIMREG, PLAAT1, PLAT, POLR2F, PPIA, PPP1R14B, PTMA, RAB3IP, RACGAP1, RAN, RARRES2, RFC2, RPL19, RPL7A, RPL8, RPS13, RPS26, RPS3, RRM2, SARAF, SEL1L3, SEZ6L, SGK1, SKP1, SMOC1, SRI, SRP14, TK1, TM4SF1, TNFRSF21, TRH, TRIR, TSC22D1, TSPAN7, TUBA1B, TUBB3, UBA52, UCHL1, VCAN, YWHAQ

Column: 41698_2025_830_MOESM1_ESM.pdf-4-TPM2
Genes (139): AGRN, AK1, ALDOC, ATP1A2, ATP1B2, ATP5F1A, BASP1, BGN, BPTF, BSCL2, BTG1, CALM1, CAMK2N1, CAP1, CAPS, CCK, CCN2, CD24, CD81, CDH2, CDK6, CETN2, CFAP126, CFAP144, CFAP276, CFAP73, CFAP90, CHN1, CIMAP3, CLDN5, COL5A2, COL6A2, COPS9, CP, CRIP1, CSRP2, CTSH, CXXC5, DAPL1, DCX, DDR1, DKK3, DNALI1, DPYSL3, DYDC2, DYNC1LI2, DYNLRB2, DYNLT5, EEF1A2, ENAH, ENC1, EPAS1, ETV1, F2R, FABP7, FHL1, FJX1, FOXJ1, GABBR2, GAP43, GPM6A, GRIN1, HLA-DRB5, HMGB1, HOATZ, HOPX, HSPB8, HSPG2, IDS, IFI16, IGFBP4, ITM2A, JUN, KIF1A, KIF5C, KIF9, LOX, LUC7L3, MAOB, MAP2, MCAM, MLC1, MMP9, MORN2, MT1E, MT1G, MT1M, NAA38, NDRG2, NEFL, NES, NFIB, NHLH1, NID1, NKAIN4, NNAT, NPW, NRGN, NUCKS1, OLFM1, PIERCE1, PKIB, PLTP, PMP2, PRKAR1B, RAB13, RASSF4, RDX, RGS16, RGS5, RHOBTB3, RIT2, RND3, RNF187, RSPH1, RTN1, SCG3, SCRG1, SERBP1, SLC1A2, SLC1A3, SLC38A5, SOX4, SOX9, SYN1, SYT1, TIMP1, TMEM132A, TMEM231, TMEM47, TPPP3, TTC3, TUBB3, UBXN4, UCHL1, VAMP2, WLS, ZBTB20, ZMYND10

Column: 41698_2025_830_MOESM1_ESM.pdf-4-CHPF
Genes (15): APLN, C11orf96, CD9, CLU, CTSD, DNAJB1, FOS, GSN, HLA-B, HSPA1A, HSPA1B, MBP, PLOD1, SLN, TNC

Column: 41698_2025_830_MOESM1_ESM.pdf-5-NDUFA4L2
Genes (84): ABCA1, ABI2, ACO2, ADD3, AGT, AHCYL1, ALDH2, AMER2, APOD, ATP1B1, ATP6V0D1, AVIL, BIN1, BNIP3L, CAMTA1, CDO1, CKB, CLIP3, CNN3, CYP51A1, DDAH1, DNER, DPYSL2, DTNA, FADS2, FEZ1, FLNC, FXYD1, GATM, GOLM1, HACD3, HEPACAM, ITGB4, ITGB8, LAMP2, MAP1A, MAP4K4, METRN, MT-ND6, MT1X, MT2A, MTURN, MYBPC1, MZT2A, NAP1L1, NCAN, NRCAM, NTRK2, PCP4, PCSK1N, PON2, PPP3CA, PRMT2, PRXL2A, PSRC1, PTMA, PTPRZ1, RFX4, RPL39, RPS29, SAP30BP, SCARB2, SCG2, SELENOM, SELENON, SEPTIN8, SIRT2, SMIM30, SORL1, SORT1, STAT3, TIMP2, TM9SF1, TMEM14B, TMEM160, TRIM47, TSC22D4, TTYH1, TUBB2A, USP11, USP9X, VEGFB, WBP2, ZFR

Column: 41698_2025_830_MOESM1_ESM.pdf-6-Mesenchymal
Genes (28): A2M, ADM, AKAP12, ANXA2, BNIP3, CD44, CHI3L1, CTSB, FTL, IGFBP3, LDHA, LGALS3, MT1X, NAMPT, NDRG1, NUPR1, P4HA1, PGK1, S100A11, SERPINA3, SLC2A1, SLC2A3, SLC39A14, SOD2, TPI1, VEGFA, VIM, ZNF395

Column: 41698_2025_830_MOESM1_ESM.pdf-6-Proneural
Genes (8): BNIP3, FTL, IGFBP3, LGALS3, MT1X, P4HA1, SLC39A14, VIM

Column: 41698_2025_830_MOESM1_ESM.pdf-6-Unnamed_2
Genes (10): A2M, ANXA2, C3, CD44, CHI3L1, MT1X, NAMPT, NUPR1, SERPINA3, SOD2

Column: 41698_2025_830_MOESM1_ESM.pdf-6-Unnamed_4
Genes (7): A2M, CHI3L1, CTSB, S100A11, SERPINA3, SOD2, VIM

Column: 41698_2025_830_MOESM1_ESM.pdf-6-Unnamed_5
Genes (11): ANXA2, CD24, CNP, CST3, DCX, GATM, HOPX, MLC1, NAMPT, PLP1, PTPRZ1

Column: 41698_2025_830_MOESM1_ESM.pdf-6-Unnamed_11
Genes (9): BCAN, BEX1, CST3, FXYD6, HOPX, OLIG1, PFN2, PTPRZ1, TNR

Column: 41698_2025_830_MOESM1_ESM.pdf-6-Unnamed_13
Genes (8): BCAN, BEX1, CNP, FXYD6, OLIG1, PFN2, PLP1, TNR

Column: 41698_2025_830_MOESM1_ESM.pdf-7-Unnamed_0
Genes (50): A2M, ADM, AKAP12, ANXA2, BCAN, BEX1, BNIP3, C3, CA10, CD24, CD44, CHI3L1, CNP, CST3, CTSB, DCX, EPAS1, FTL, FXYD6, GATM, GPR17, HOPX, IGFBP3, JPT1, LDHA, LGALS3, MLC1, MT1X, NAMPT, NDRG1, NNMT, NUPR1, OLIG1, P4HA1, PFKP, PFN2, PGK1, PLP1, PTPRZ1, S100A11, SERPINA3, SLC2A1, SLC2A3, SLC39A14, SOD2, TNR, TPI1, VEGFA, VIM, ZNF395

Column: 41698_2025_830_MOESM1_ESM.pdf-9-Mesenchymal
Genes (9): ADM, GAP43, PGK1, S100A10, S100A6, SLC2A3, SPARCL1, TNC, VIM

Column: 41698_2025_830_MOESM1_ESM.pdf-9-OC
Genes (15): ALDOC, AQP4, ATP1A2, CRYAB, CST3, GFAP, GJA1, MLC1, PLTP, PON2, S100A10, SLC1A3, SPARC, SPARCL1, VIM

Column: 41698_2025_830_MOESM1_ESM.pdf-9-Unnamed_1
Genes (11): ALDOC, ATP1A2, CRYAB, CST3, GJA1, MLC1, PLTP, PON2, S100A10, SLC1A3, SPARC

Column: 41698_2025_830_MOESM1_ESM.pdf-9-Unnamed_2
Genes (6): CNP, ETV1, PCP4, PLP1, SIRT2, TUBB4A

Column: 41698_2025_830_MOESM1_ESM.pdf-9-Unnamed_3
Genes (7): ARC, BTG2, ETV1, IER2, PCP4, PDGFRA, SEZ6L

Column: 41698_2025_830_MOESM1_ESM.pdf-9-Unnamed_5
Genes (5): AQP4, ARC, CST3, IER2, OLIG1

Column: 41698_2025_830_MOESM1_ESM.pdf-9-Unnamed_6
Genes (5): CA10, ETV1, GPR17, MPZL1, PDGFRA

Column: 41698_2025_830_MOESM1_ESM.pdf-9-Unnamed_7
Genes (9): ALDOC, ATP1A2, CRYAB, CST3, OLIG1, PCP4, SEZ6L, SPARC, TNR

Column: 41698_2025_830_MOESM1_ESM.pdf-9-Unnamed_8
Genes (17): ARC, BCAS1, CLDN11, CNP, FYN, GPR17, IER2, MOG, PDGFRA, PLP1, SGK1, SIRT2, TF, TNFRSF21, TUBB4A, UGT8, ZNF488

Column: 41698_2025_830_MOESM1_ESM.pdf-9-Unnamed_9
Genes (6): ARHGAP5, BMPER, EPB41L2, IGSF11, MPZL1, NFASC

Column: 41698_2025_830_MOESM1_ESM.pdf-10-Unnamed_0
Genes (51): ADM, ALDOC, AQP4, ARC, ARHGAP5, ATP1A2, BCAS1, BMPER, BTG2, CA10, CD44, CLDN11, CNP, CRYAB, CST3, EPB41L2, FYN, GAP43, GFAP, GJA1, GPR17, IER2, IGSF11, MLC1, MOG, MPZL1, NFASC, OLIG1, PCP4, PDGFRA, PGK1, PLP1, PLTP, PON2, S100A10, S100A6, SEZ6L, SGK1, SIRT2, SLC1A3, SLC2A3, SPARC, SPARCL1, TF, TNC, TNFRSF21, TNR, TUBB4A, UGT8, VIM, ZNF488
